Paper: PMC4539359
Gene lists read by software from the paper's tables and supplementary files (Rummagene). Names were converted to human gene symbols, whatever the organism studied; row order is not kept.

Column: 431_2015_Article_2518.nxml--Gene_defect
Caption: From **1**  Patient characteristicsRAG1RAG2ADAIL2RGArtemisPNPRMRPIL7RAK-2T7q-20qCD3ELIG4ZAP70Unknown
Genes (9): ADA, CD3E, IL2RG, IL7R, LIG4, PNP, RAG1, RAG2, ZAP70
